Paper: PMC6104024
Gene lists read by software from the paper's tables and supplementary files (Rummagene). Names were converted to human gene symbols, whatever the organism studied; row order is not kept.

Column: 41598_2018_30062_MOESM2_ESM.xlsx-oligos_and_primers-Unnamed_1
Caption: All oligos and primers used for the study are listed in Supplementary Table **1**  Supplementary Table 1
Genes (6): HPRT1, KMT2D, PPM1D, TCEAL1, TMPRSS2, TP53
